Paper: PMC5869190
Source: Rummagene, which extracts columns of genes from supplementary tables. Genes are given as human symbols even where the study used another organism, and not in the table's order.

Column: fmolb-05-00023.nxml--Subunits
Caption: within the coding region of the gene to be transcribed (de Laat et al., **1**)  Composition of the human NER systemHR23BXPCCEN2DDB1DDB2XPARPA70RPA32RPA14ERCC1XPFXPGRFC1RFC2RFC3RFC4RFC5PCNApI25p66p50p12p261p59p17Ligase ILigase III
Genes (18): RPA1, RFC5, RFC2, DDB2, RPA2, GORASP2, PCNA, RAD23B, RFC3, DDB1, ERCC4, RFC4, CETN2, ERCC1, ERCC5, RFC1, XPC, XPA
